Paper: PMC12850595
Source: Rummagene, which extracts columns of genes from supplementary tables. Genes are given as human symbols even where the study used another organism, and not in the table's order.

Column: OBY-34-394-s001.xlsx-Supp_Table_8-Unnamed_2
Genes (71): ACSL1, ADCY2, ALDH3A2, ARID1A, ARNT2, ATF4, AXIN2, BCL9, BCL9L, CAMKK2, CARM1, COL4A3, COL4A4, COL4A5, COL4A6, COL6A6, CREBBP, CSF1, CTBP2, DGAT2, DOT1L, DUSP6, DUSP7, ELOVL5, EP300, FADS1, FADS2, FGFR2, FOS, H2AX, HACD2, HACL1, HCFC1, HOXB4, IL16, IL32, ITGA8, ITPR2, JAM2, KCNIP3, KDM6B, KMT2B, KMT2D, MAPK7, MEF2D, MEN1, MTA1, NCOA6, NFKB2, PAGR1, PNPLA3, POLR2A, PRKAB1, PRKAR1B, PSMA6, PSMA7, PSMB1, PSMD14, PYGO2, RARA, RBX1, SAP130, SCD, SGF29, SIN3B, SLC25A1, SOX13, SRF, STX1A, TYK2, VCAM1
